Source: Rummagene, which extracts columns of genes from supplementary tables. Genes are given as human symbols even where the study used another organism, and not in the table's order.

Genes (36): AKNAD1 ATP10A ATP6V0A1 ATP7A CDKN2A CDKN2B CHRNA3 CRHBP CYP3A7 DCT DES DUSP4 EPHA2 EPHA5 F2RL1 MSR1 MYO10 NNT OSBPL1A PLAU PPFIBP2 PROSER2 SLFN11 SOX6 SULF2 TBX3 TH TIMP1 TPCN2 TRPM1 TTC7A TULP3 TYR TYRP1 WNT4 ZC3H12C
Column: v1.xml-Table_1-Gene

Paper: PMC9378750
